Paper: PMC3622685
Gene lists read by software from the paper's tables and supplementary files (Rummagene). Names were converted to human gene symbols, whatever the organism studied; row order is not kept.

Column: pone.0061056.s008.doc-0-Gene_Symbol
Caption: genes were associated with cell adhesion, migration, cytoskeleton, chemotactic movement and metastasis (Table S1, **S2**)  Selected down-regulated genes. (DOC)  Click here for additional data file
Genes (19): LCN2 ESPN TVP23A KRT4 COL4A3 GPR37 KRT13 PTGDS RPRM HMGA2 PCOLCE RAB3IP ERLIN2 SLC16A14 SORBS2 ARHGDIB COL3A1 CRABP2 FBXO2

Column: pone.0061056.s007.doc-0-Gene_Symbol
Caption: differentially expressed genes were associated with cell adhesion, migration, cytoskeleton, chemotactic movement and metastasis (**Table S1**)  Selected up-regulated genes. (DOC)  Click here for additional data file
Genes (18): BCO2 ACP6 MME ABCG2 GPR137B VGLL3 AKR1C2 NEURL1B LGSN GPR87 SUSD5 QPRT DIAPH2 FLRT2 COL5A2 GDF15 PDGFC TLE2
